Paper: PMC9778564
Gene lists read by software from the paper's tables and supplementary files (Rummagene). Names were converted to human gene symbols, whatever the organism studied; row order is not kept.

Column: pone.0279132.s001.xlsx-S1-S1_Table_Imputation_Quality_Assessment
Caption: cases, and imputation accuracy was assessed in the same way (typing methodology indicated in **S1 Table**)  Imputation quality assessment.(XLSX)  Click here for additional data file
Genes (5): HLA-A HLA-B HLA-C HLA-DQB1 HLA-DRB1
